Gene lists read by software from the paper's tables and supplementary files (Rummagene). Names were converted to human gene symbols, whatever the organism studied; row order is not kept.

Genes (14): CCR5, CFTR, DMD, DNMT3A, GLI3, HBB, LRRK2, MCPH1, MECP2, PAX7, PPP1R12C, SERPINA1, SGCA, TH
Column: ijsc-17-1-1.nxml-Table_1-Reference

Paper: PMC10899885
